Paper: PMC3849172
Source: Rummagene, which extracts columns of genes from supplementary tables. Genes are given as human symbols even where the study used another organism, and not in the table's order.

Column: pone.0081561.s001.xls-final_74_genes-Symbol
Caption: pathways, differentiated-expression genes found in other studies, and 915 normalization genes (detailed data in **table S1**)  The information of genes in steps of methods for designing the mini-array and the final 74 mini-array genes. (XLS)  Click here for additional data file
Genes (72): MMP14, COL15A1, COL8A1, THY1, COL18A1, ATP4A, ADH7, COL1A1, CTHRC1, LEF1, AMHR2, TRIO, NOX4, CIDEC, TWIST1, COL3A1, THBS2, PGF, F2R, CHST1, CA9, PRRX1, MMP2, TFF1, CTSK, CEMIP, FN1, SMPD3, THBS4, FCGR1A, COMP, FNDC1, TNFAIP6, TUBB3, TNFSF11, KRT20, PLXDC1, NOTCH1, TGFBI, CCL7, EDNRA, NOTCH3, GKN1, CA2, IGF2, DMRT3, INHBA, AR, COL1A2, DMRTA1, GKN2, COL5A1, FOXL2, MGP, COL10A1, SPP1, PSCA, SFRP4, CHGA, SPOCK1, ESRRG, NRP2, FAP, BGN, ANOS1, OLR1, CDC25B, SULF1, LIPF, SPON2, PLA2G7, ACTN1

Column: pone.0081561.nxml--Symbol
Caption: microarray list, we found a group of genes with the GO classification of reproduction (**Table 2**)  Genes with GO classification of reproduction in 74 genes microarray groupDMRT3DMRTA1SFRP4FOXL2SPP1
Genes (5): MMP14, INHBA, PGF, AMHR2, NOTCH1

Column: pone.0081561.nxml--Symbol_1
Caption: microarray list, we found a group of genes with the GO classification of reproduction (**Table 2**)  Genes with GO classification of reproduction in 74 genes microarray groupDMRT3DMRTA1SFRP4FOXL2SPP1
Genes (5): SPP1, FOXL2, SFRP4, DMRTA1, DMRT3
